Paper: PMC8202011 (part 2 of 6)
Gene lists read by software from the paper's tables and supplementary files (Rummagene). Names were converted to human gene symbols, whatever the organism studied; row order is not kept.

Column: DataSheet_2.xls-Peri-gene_id
Caption: healthy donors. DEGs of kidney cells from the glomerulus and tubules were provided in **Datasets 1**  Click here for additional data file
Genes (972): A2M AASDHPPT ABCB1 ABHD14B ABI1 ABRACL ACOT7 ACTR3 ACYP2 ADAMTS9 ADGRG1 ADIRF AFF4 AIF1L AK4 AKAP12 AKR1B1 AKR1C1 ALCAM ALDOB ALKBH7 ANAPC5 ANKRD11 ANP32E ANXA2 ANXA3 ANXA7 AP2B1 AP2S1 APEX1 APIP APOE APOL6 AQP2 ARF3 ARF4 ARFGAP3 ARFIP1 ARHGAP29 ARHGEF7 ARID4A ARID5B ARL14EP ARL6IP5 ARPC2 ARPC4 ARPP19 ASB13 ASPH ASRGL1 ATAD1 ATF1 ATF3 ATP1B1 ATP1B2 ATP2B4 ATP5F1E ATP5MC1 ATP5MC2 ATP5MC3 ATP5ME ATP5MG ATP5MJ ATP5MK ATP5PD ATP5PF ATP6V0B ATP6V1D ATPAF1 ATRAID AURKAIP1 BAG4 BAG5 BCL3 BDP1 BGN BHMT BHMT2 BIRC2 BIRC3 BLVRA BLZF1 BRD2 BRD9 BRI3 BTG2 BUB3 BUD31 BZW1 C11orf96 C12orf57 C12orf75 C15orf40 C1QBP C1R C1S C1orf35 C7 C9orf78 CA12 CALCOCO2 CALM1 CALM2 CALU CAMLG CAPZA2 CASQ2 CAV1 CAVIN3 CBR1 CBX1 CBX3 CCDC102B CCDC137 CCDC25 CCDC3 CCDC59 CCDC80 CCL2 CCN1 CCN2 CCND1 CCND2 CCNH CCNI CCNL1 CCP110 CCT2 CD302 CD46 CD63 CD82 CDC50A CDKN1C CEBPB CEBPD CENPC CFAP97 CH25H CHCHD10 CHCHD2 CHD3 CHPT1 CHRDL1 CIAO2B CINP CISD3 CKAP5 CKB CLDN4 CLIC4 CLK1 CLPTM1L CLTRN CMPK1 CMTM3 CNIH4 CNN3 CNP COBLL1 COL12A1 COL18A1 COL1A2 COL4A1 COL4A2 COX17 COX20 COX4I2 COX6A1 COX7A2L COX8A CPE CPEB4 CPLANE1 CPM CPSF2 CPVL CRBN CREG1 CRIM1 CRYAB CSNK1A1 CST3 CTBS CTSB CTSD CTSH CTSO CUX1 CXCL1 CXCL14 CXCL2 CXCL3 CYB5A CYBA CYSTM1 DAD1 DCDC2 DCN DCXR DDIT3 DDX1 DDX17 DDX46 DDX56 DEK DEPP1 DHRS7 DKK3 DNAJB1 DNAJC3 DNTTIP2 DPM3 DR1 DRAM2 DSP DTWD1 DUSP1 DUSP11 DUSP23 DUT DYNLL2 DZIP3 EBAG9 ECHS1 ECRG4 EDNRA EDNRB EFEMP1 EFHD1 EGFR EGR1 EHD3 EID1 EIF1 EIF2S2 EIF3J EIF3M EIF4A2 EIF4E EIF4EBP1 EIF5 EIF5A ELF3 EMC2 EMC3 EMC4 EMC7 EMCN ENAH ENG ENSA EPC1 EPRS1 ERLEC1 ETS1 EVI5 EXOSC8 EZR FABP4 FADS3 FAM120A FAM162A FAM168B FAM177A1 FAM89A FAM89B FBXL15 FBXO21 FCF1 FCHSD2 FERMT2 FGB FGF13 FHL3 FHL5 FKBP5 FLII FN1 FNBP4 FOS FOSB FOXC1 FOXS1 FSTL1 FTH1 FXYD4 GADD45B GADD45G GAMT GAPDH GAS6 GATA3 GATAD1 GATM GBP2 GBP3 GGCT GGNBP2 GINM1 GLRX GNB1 GNB4 GNG11 GNG12 GNG5 GOLGB1 GPAA1 GPANK1 GPN3 GPRIN3 GPX3 GRN GSN GSPT1 GSTO1 GTF2A1 GTF2F1 GTF3A GTF3C6 GUCY1B1 H1-10 H1-4 H2BC21 H3-3B HAUS1 HCFC1R1 HDAC1 HES1 HES4 HIF1A HIGD1B HINT2 HLA-A HLA-B HLA-C HLA-DPA1 HLA-DRA HLA-DRB1 HLA-DRB5 HMGB1 HMGN1 HMGN2 HMGN3 HMOX2 HNRNPA2B1 HNRNPA3 HNRNPAB HNRNPDL HNRNPR HOOK3 HRH2 HSCB HSD17B11 HSD17B12 HSD17B4 HSDL2 HSP90AA1 HSP90AB1 HSP90B1 HSPA1A HSPA1B HSPA2 HSPA5 HSPA8 HSPB1 HSPB6 HSPB8 HSPD1 HSPE1 HSPH1 ID2 ID3 IDH2 IER2 IER3 IER5L IFI16 IFI27 IFI44L IFI6 IFIT3 IFITM1 IFITM2 IFITM3 IFNAR1 IFNGR1 IFNGR2 IFRD1 IFT25 IFT43 IGFBP4 IL32 IL33R IL6ST ILK IMMT IMPA2 INAFM1 INHBA INIP INO80D INPP4B IRF1 ISCU ISG15 ISLR ITCH ITGA1 ITGB1 ITIH5 JAK1 JMJD1C JUN JUNB KANK2 KCNJ1 KCTD12 KGD4 KIF5B KLF10 KLF9 KLHL23 KNG1 KRT10 KRT18 KRT7 LACTB LAMTOR1 LAP3 LAPTM4A LARP7 LARS1 LBR LDAF1 LDHA LGALS2 LGI2 LHFPL6 LIMA1 LIMCH1 LMBRD1 LMO4 LMO7 LMOD1 LPP LRRC32 LSM6 LUC7L2 LYPLA2 LZIC MAFF MAL MAP1LC3A MAP2 MAPRE2 MAT2B MDH2 MECOM MED28 MEF2C MEIS2 MESD MFAP1 MFGE8 MGLL MGP MGST1 MIA3 MICAL2 MICOS13 MID1IP1 MIF MIGA1 MLH3 MMAB MMP14 MMP7 MPG MRPL10 MRPL13 MRPL16 MRPL19 MRPL22 MRPL23 MRPL34 MRPL54 MRPS10 MRPS18C MRPS31 MRPS35 MRPS6 MSN MT-ATP8 MT-CO1 MT-CO3 MT-CYB MT-ND3 MT-ND4L MT1E MT1F MT1G MT1H MT1M MT1X MT2A MTCH2 MTF2 MTHFD2 MTLN MVP MYADM MYC MYDGF MYH11 MYL12A MYLIP MYLK MYOF N4BP2L2 NAPSA NARS1 NAT8 NDN NDRG1 NDUFA13 NDUFA7 NDUFAF2 NDUFAF3 NDUFB1 NDUFB2 NDUFB4 NDUFB8 NDUFC2 NDUFS7 NDUFV3 NEK1 NES NET1 NEXN NFE2L1 NFIC NFKBIA NFKBIZ NHP2 NICOL1 NINJ1 NIPBL NIPSNAP1 NIPSNAP2 NME1 NME6 NMT2 NNMT NOB1 NOP10 NPDC1 NPIPA1 NPNT NRDC NREP NRIP2 NRP1 NSRP1 NTRK2 NUCB2 NUFIP2 NUMA1 NUMB NUPR1 OAF OAZ2 OCIAD2 OFD1 OR51E1 ORMDL2 OS9 OSTC OTUB1 PABPC1 PAFAH1B1 PAFAH1B2 PAIP1 PAPPA PARN PARP4 PARVA PAX8 PBX1 PCBP1 PCCB PDAP1 PDCD5 PDE1A PDE4DIP PDE5A PDIA3 PDIA6 PDLIM3 PDXDC1 PDZK1IP1 PEBP1 PELO PET100 PFDN1 PGAM2 PHACTR2 PHF3 PHGDH PHIP PHPT1 PHTF2 PIK3R1 PITPNB PJA2 PKD2 PKHD1 PLAAT4 PLCB1 PLCE1 PLCL1 PLEKHA4 PLIN3 PLN PLXDC1 PMPCB PNKD PNO1 POLR2L POLR2M POMP PON2 POP4 POSTN POU3F3 PPCS PPIB PPIE PPME1 PPP1R10 PPP1R15A PPP1R2 PPP1R7 PPP2R1A PRELP PROS1 PRPF40A PRPF6 PRSS23 PRXL2A PSENEN PSMA7 PSMB3 PSMC1 PSMC3 PSMC5 PSMD12 PSMD14 PSMD4 PSMD8 PTBP1 PTH1R PTN PTP4A3 PTPN1 PTPN13 PTPRA PWP1 RAB10 RAB11FIP2 RAB13 RAB21 RAB31 RAB3GAP1 RAB5IF RABGAP1 RAD17 RAD23A RALB RAMP1 RAP1A RAPGEF5 RASL11A RBFA RBFOX2 RBIS RBM17 RBM3 RBMX RBP5 RBPMS RCN2 REEP5 RERGL REV3L RFK RGS16 RGS2 RGS4 RGS7BP RHOB RIF1 RILPL2 RIOK3 RNASE1 RNF115 RNPS1 RO60 ROCK2 RPF1 RPF2 RPL10 RPL18A RPL22 RPL22L1 RPL27 RPL29 RPL37A RPL38 RPL41 RPLP0 RPS10 RPS18 RPS2 RPS26 RPS29 RPS5 RPS9 RPSA RRAD RRBP1 RRP7A RSU1 S100A4 S1PR3 SAT1 SBSPON SCAND1 SCFD1 SCIN SDC4 SDHB SEC11A SEC31A SEC61B SEC61G SELENOK SELENOM SEM1 SERF2 SERPINA1 SERTAD1 SF3B1 SF3B4 SF3B6 SFT2D2 SH3GLB1 SHLD2 SLC12A1 SLC13A1 SLC14A1 SLC16A4 SLC16A9 SLC22A2 SLC2A3 SLC2A6 SLC38A2 SLC3A1 SLC5A3 SLC7A2 SLCO3A1 SLFN5 SLIRP SLK SLMAP SLPI SMAD5 SMARCA1 SMARCA5 SMARCAD1 SMC1A SMC2 SMIM10 SMIM3 SNRPD1 SNRPD2 SNRPF SNRPG SNRPN SNX10 SNX17 SNX6 SOCS3 SOD2 SOD3 SORBS2 SOX4 SPCS2 SPECC1 SPEF2 SPINK1 SPON2 SPP1 SPRY1 SPTBN1 SQSTM1 SRGN SRM SRP72 SRRM2 SSBP1 SSR3 SSTR2 ST3GAL1 ST6GAL1 STAT1 STAT6 STC1 STK17B STMN1 STT3B STX18 STX2 SUCNR1 SUMO1 SUMO3 SUPT16H SUPT20H SUPT4H1 SUZ12 SYAP1 SYNCRIP SYNE1 SYNPO2 SYTL2 TACC1 TACSTD2 TAOK1 TARS1 TBC1D1 TBCB TBL1X TCEA3 TCEAL9 TCERG1 TESC TFPI TGM2 THAP11 THRAP3 THSD7A THY1 THYN1 TIA1 TIMM17A TIMM8B TIMP1 TINAGL1 TLE5 TM2D2 TM4SF1 TM7SF3 TMA7 TMBIM4 TMED10 TMED2 TMED9 TMEM101 TMEM106C TMEM126B TMEM147 TMEM160 TMEM176A TMEM176B TMEM205 TMEM208 TMEM242 TMEM245 TMEM50B TMEM9 TMSB4X TMTC1 TNFAIP2 TNFRSF12A TNFSF10 TOMM7 TOP1 TPI1 TPM1 TPM2 TPM4 TPRKB TRAK2 TRAM1 TRAPPC2L TRIM38 TSC22D1 TSLIG3B TSPAN1 TSPAN12 TSPO TSR2 TSTD1 TTC1 TTLL7 TUBA1A TUBA1B TUBGCP2 TUSC2 TUSC3 TXN TXNDC17 TXNL4A UACA UBA2 UBAP2L UBB UBC UBE2A UBE2N UBE2V2 UBE3A UBXN6 UFM1 UMOD UPF3B USE1 USP12 USP48 USP53 UTP11 UVRAG VAMP5 VBP1 VCAM1 VEGFA VPS4A VPS4B VSIR WAPL WASF2 WBP11 WDR1 WDR70 WFDC1 WFDC2 XRCC5 YARS1 YBX1 YBX3 YIF1A YTHDF2 YWHAB YWHAZ ZBED11 ZC3H14 ZC3H6 ZC3H7A ZC3H7B ZCCHC17 ZCCHC9 ZFAND6 ZFP36 ZFP36L1 ZFR ZMPSTE24 ZNF22 ZNF580 ZNF609 ZNF644 ZNHIT1 ZNHIT6

Column: DataSheet_3.xls-PT-gene_id
Caption: of kidney cells from the glomerulus and tubules were provided in Datasets 1 and **2**  Click here for additional data file
Genes (517): A1CF AASDHPPT ABAT ABCB1 ACAA1 ACADM ACADVL ACE2 ACLY ACOT13 ACSF2 ACSM2A ACSM2B ACSM3 ACTB ACTR3 ADD3 ADIRF ADM AFTPH AGMAT AGPAT3 AGXT2 AHCY AHCYL1 AIFM1 AIG1 AKAP12 AKR1A1 AKR1B1 AKR1C3 AKR7A2 AKR7A3 ALDH1A1 ALDH1B1 ALDH2 ALDH3A2 ALDH4A1 ALDH6A1 ALDOB ALKAL2 AMN ANGPTL3 ANK2 ANKRD26 ANPEP ANXA1 ANXA2 ANXA3 AOX1 APBB1IP APOL6 APOM APP AQP1 ARG2 ARGLU1 ARL5B ARL6IP1 ARPC1B ASPA ASRGL1 ASS1 ATF3 ATP1A1 ATP5IF1 ATP5MC3 ATP5PD ATRX AZGP1 BAMBI BAZ1B BEX3 BHLHE40 BHLHE41 BHMT BIRC3 BIVM BPHL BRD2 BSG BTG1 BTG2 C1R C3 C3orf85 CA2 CARHSP1 CAV2 CAVIN1 CCDC146 CCL2 CCL20 CCN2 CCND1 CCNL1 CD74 CDH6 CDHR5 CDKN1A CHORDC1 CIAO2B CLCN5 CLDN1 CLDN2 CLDN3 CLDN4 CLIC1 CLK1 CLTRN CLU CMBL CNN3 COL18A1 COL8A1 COX17 CPM CPVL CREB5 CRYL1 CTSD CTSL CUBN CUTA CXADR CXCL1 CXCL12 CXCL14 CXCL2 CXCL3 CXCL8 CYB5R3 CYP17A1 CYP24A1 CYP3A5 CYP4A11 CYP4F3 DAO DBI DCDC2 DCXR DDC DDIT3 DDIT4 DDX17 DECR2 DEFB1 DEPTOR DHRS4 DHRS4L2 DMGDH DNAJA1 DNAJB1 DSG2 DST DUSP23 ECI2 EEF1E1 EGR1 EIF3A ELF3 EMX2 ENO1 ENTPD5 EPHX1 EPHX2 ERBB3 ERRFI1 ETFB FABP1 FAM107B FAM151A FAM20A FBP1 FBXW11 FCGRT FGA FGB FGG FHL1 FKBP5 FLOT1 FMO1 FNIP2 FOLR1 FOS FOSB FOXC1 FSTL3 FTCD FTH1 FXYD2 FXYD4 FYN GABARAPL1 GADD45A GADD45B GALM GAMT GATM GBA3 GBP1 GBP2 GCLM GDF15 GGACT GGT1 GGT6 GK GLRX GLS GLYAT GLYATL1 GOLGA8B GPD1 GPX1 GPX2 GPX3 GRN GSTA2 GUSB H1-0 H1-2 HABP2 HADH HAO2 HBEGF HES1 HIF1A HIGD1A HLA-A HLA-B HLA-C HLA-DRB5 HMOX1 HOOK1 HPD HS3ST1 HSP90AA1 HSP90AB1 HSP90B1 HSPA1A HSPA1B HSPA5 HSPA8 HSPD1 HSPE1 HSPH1 ICAM1 IER2 IER3 IFI27 IFI6 IFITM3 IGFBP7 IL17RB IL1R1 IL32 IQGAP2 IRAG2 IRF1 ISCU ITGAV ITGB1 ITM2C JMJD1C JUN JUNB JUND KHK KIAA1191 KLF10 KLF5 KLF6 KNG1 KRT18 KRT19 LAMB1 LAP3 LBR LDAF1 LDHA LGALS1 LGALS3BP LGMN LPGAT1 LPP LTF LUC7L3 MAFF MAL MAOA MARCKS MDH1 MDK MGLL MIF MIOX MMP7 MSN MSRB1 MT-ATP8 MT-ND4L MT1E MT1F MT1G MT1H MT1HL1 MT1M MT1X MT2A MYC MYLK NAMPT NAPSA NAT8 NDRG1 NDUFA13 NDUFB1 NDUFB2 NDUFB4 NDUFV2 NECAB1 NEU1 NFIA NFIB NFKBIA NFKBIZ NID2 NIPSNAP1 NKAIN4 NNMT NPC2 NPNT NPR3 NQO1 NR1H4 NR2F2 NREP NRP1 NTRK2 NUAK2 OCIAD2 OGDHL OXCT1 OXR1 PABPC1 PAH PBLD PCK2 PCP4 PCSK1N PDLIM5 PDZK1IP1 PEBP1 PECR PEPD PERP PGPEP1 PIPOX PKHD1 PLAAT4 PLCB4 PLEKHH2 PLK2 PLTP PLXDC2 PMAIP1 PNN POU3F3 PPDPF PPFIBP1 PPP1R15A PPP2CB PPP2R3A PRDX1 PRPF38B PRRC2C PRXL2A PSAP PSAT1 PSMA3 PTER PTH1R PTMA PTPN1 PUM3 QPRT RAB29 RARRES1 RARRES2 RASD1 RBBP6 RBBP8 RBM25 RBP4 REEP5 REG1A RETREG1 RFK RGS3 RHOC RIDA RIPK2 RND3 RNF213 RNPC3 RPL23A RPL3 RPL41 RPS19 RPS4X RSL1D1 RSRP1 RTN4 S100A11 S100A6 SAFB2 SASH1 SAT1 SAT2 SCIN SCRN2 SELENOP SEMA5A SERPINA1 SERPINE2 SFT2D2 SLC12A1 SLC13A1 SLC13A3 SLC16A12 SLC22A12 SLC22A2 SLC22A7 SLC2A2 SLC2A4RG SLC34A1 SLC34A2 SLC39A5 SLC40A1 SLC5A12 SLC5A2 SLC5A8 SLC6A13 SLC6A19 SMIM24 SMIM32 SNX10 SOD2 SOSTDC1 SOX4 SPARC SPATS2L SPINT2 SPP1 SRP54 STAT1 STAT3 STMN1 STOM SUCNR1 SULT1A1 SUSD2 SVIL TAGLN2 TAOK1 TCEA3 TENT5A TES TFPI2 TGM2 THOC2 THY1 TIMP1 TKFC TKT TM4SF18 TM7SF3 TMEM174 TMEM176A TMEM176B TMEM98 TMSB10 TMSB4X TMT1A TNFAIP3 TNFRSF12A TNFSF10 TPM1 TPM4 TPR TRA2B TRAM1 TRIM6 TSC22D1 TTC3 TTC39A TTC39B TUBA1A TUBB TUBB4B TXNIP TYMP UACA UBC UGCG UGP2 UGT2A3 UGT2B7 UMOD UNC5CL UPP2 VCAN VNN1 WWC1 ZFP36

Column: DataSheet_3.xls-DT-gene_id
Caption: of kidney cells from the glomerulus and tubules were provided in Datasets 1 and **2**  Click here for additional data file
Genes (402): ABCA5 ACAT1 ACTB ACTN4 ACTR2 ADAMTS1 ADD3 ADI1 ADIRF AHCYL1 AIF1L AKAP12 ALDH2 ALDOB ANXA2 APLP2 AQP2 ARFGAP3 ARHGAP29 ARPC1B ATF3 ATP5F1B ATP5IF1 ATP5MC2 ATP5PB ATP5PO ATP6AP1 B2M BAG5 BBOX1 BEX3 BHLHE40 BIRC3 BSG BTG2 C12orf75 C16orf89 CA12 CA2 CADM1 CALB1 CASR CAST CCL2 CCN1 CCN2 CCND1 CCNL1 CD151 CD24 CD2AP CD74 CDC42 CDH6 CDV3 CEBPD CEP70 CFI CFL1 CHMP4B CIB1 CLCN5 CLCNKA CLCNKB CLDN3 CLDN4 CLDN8 CLTRN CLU CNN3 COMMD6 COX4I1 COX5B COX6B1 COX7A1 COX7A2L COXFA4 CRABP1 CRYAB CTSB CTSF CXCL2 CXCL3 CYBA CYFIP2 CYSTM1 DAB2 DBI DCDC2 DCXR DDIT3 DEFB1 DEPP1 DIO2 DMAC1 DNAJC10 DNASE1 DSP DST DSTN DUSP1 DUSP9 DYNLL1 DYNLT3 EFEMP1 EFHD1 EFNA5 EGF EGR1 EIF1AY EIF3J ELF3 EMP1 EMX1 ENO1 ETFB EZR FABP3 FAM177A1 FDX1 FOLR1 FOS FOSB FRMD3 FUBP1 FXYD2 G0S2 GABARAPL2 GADD45A GADD45B GAS6 GDF15 GLRX GOLIM4 GPRC5B GPX1 GPX2 GPX3 GSDME GSTM3 H1-2 H1-4 H3-3B HADHB HES1 HIBADH HIF1A HINT2 HLA-DRA HLA-DRB1 HLA-DRB5 HLA-E HMGCS1 HMGCS2 HNRNPDL HPN HS3ST1 HSD11B2 HSF1 HSPA5 HSPA8 IDH2 IER2 IER3 IFITM2 IFITM3 IGFBP7 IL32 INSIG1 IQGAP1 IRF1 ITGA2 ITGB1 ITGB6 ITM2B IVNS1ABP JAK1 JUN JUNB KCNIP4 KCNJ1 KITLG KL KLF6 KLHL3 KLK1 KNG1 KRT18 KRT19 KRT8 LACTB2 LDHA LGALS3 LIMA1 LMAN1 LPL LRP2 LRRFIP1 LTF MACF1 MAL MCCD1 MGP MIDN MMP7 MORF4L1 MORN4 MRPL34 MRPL40 MRPL57 MRPS12 MRPS6 MSMO1 MSN MT-ATP6 MT-CO2 MT-CO3 MT-CYB MT-ND1 MT-ND2 MT-ND3 MT-ND4 MT-ND6 MT1E MT1G MT1H MT1X MT2A MYL12A MYO1B NAT8 NCOA7 NDRG1 NDUFA10 NDUFA3 NDUFA9 NDUFB7 NDUFB8 NDUFV1 NELL1 NENF NFKBIA NFKBIZ NME4 NR1H4 NR4A1 NUCB2 NUDT4 PAX8 PCBD1 PCBP2 PDZK1IP1 PEBP1 PET100 PFN2 PGAM2 PIK3R1 PLAAT4 PLEKHA1 PLEKHA4 PLSCR1 PMM1 POU3F3 PPA1 PPDPF PPP1R15A PPP2R3A PRDX2 PRDX3 PRSS23 PSAP PSMC1 PTGER3 PTP4A2 PTPN1 PUM3 PVALB RALBP1 RARRES2 RASD1 RASSF4 RBBP8 RBPMS RCAN1 REXO2 RHCG RHOB RHOBTB3 RNF19A RNF213 RNPC3 RPS3A RPS4Y1 RRAD RTN4 S100A10 S100A11 S100A2 SAT1 SCPEP1 SDHA SDHD SELENOP SELENOW SERPINA1 SERPINA5 SERPING1 SFRP1 SGK1 SHISA3 SKIL SLC12A1 SLC12A2 SLC12A3 SLC16A5 SLC16A7 SLC16A9 SLC25A29 SLC3A1 SLC60A1 SOD2 SOX9 SPATS2L SPINK1 SPP1 SPR SPTSSA SQLE ST6GAL1 STAT1 STOML2 SUCLG1 SULT1A1 SYNE2 SYTL2 TACC1 TACSTD2 TAF1D TAGLN2 TAOK1 TARS1 TBL1X TCEAL2 TCIM TIMP1 TIMP3 TKT TMEM176A TMEM176B TMEM230 TMEM52B TMEM72 TMSB10 TMSB4X TMT1A TNFRSF11B TNFRSF12A TNFSF10 TOMM7 TPD52 TPM3 TPM4 TPST2 TRA2B TRAM1 TRPM7 TSC22D1 TSPAN1 TSPAN7 TSTD1 TUBB2B TXNIP TYMP UBE2H UBE2K UGP2 UGT2B7 UMOD UPP1 UQCR11 UQCRC2 UQCRFS1 UQCRQ USP53 UXS1 VCAM1 VCL VDR VMP1 VPS13C WBP11 WFDC2 WNK4 WWTR1 YBX3 ZFAND5 ZFP36L1 ZFP36L2 ZNF292 ZNF385D ZNF770 ZRANB2

Column: DataSheet_3.xls-LOH-gene_id
Caption: of kidney cells from the glomerulus and tubules were provided in Datasets 1 and **2**  Click here for additional data file
Genes (159): ACP3 ADAMTS1 AGR2 AIF1L ALDH1A1 ANXA2 APLP2 APOE ARFGAP3 ARHGEF38 ARL4D ARL6IP1 ATP5MC3 ATP5PD C16orf89 CA12 CADM1 CASR CAT CCL2 CDH6 CIB1 CLCNKB CLDN10 CLTRN CMBL COX17 CPVL CXCL12 CXCL14 CXCL2 CYBA CYCS CYFIP2 DAB2 DBI DNAJB1 DUSP1 EEF2 EFHD1 EGF EIF4A2 FGF9 FKBP5 FTH1 FXYD2 FXYD4 GADD45A GDF15 GLRX GNAS GPC3 GPX1 GPX3 H1-4 HIF1A HLA-A HLA-B HLA-C HLA-DRB5 HSP90AA1 HSP90AB1 HSPA1A IFI6 IFITM2 IFITM3 IGFBP2 IGFBP6 IL32 ITGB6 IVNS1ABP JUP KCNJ1 KLF10 KLF6 KNG1 LDHA LRG1 MAL MAOA MARVELD2 MICOS10 MIF MT-ATP8 MT-CYB MT-ND2 MT-ND4L MT1E MT1F MT1G MT1H MT1M MT1X MT2A NAT8 NCOA7 NDUFB4 NDUFS6 NNMT NR1H4 NR2F2 NTPCR OGDHL PABPC1 PAPPA2 PCCA PCK1 PDZK1IP1 PEBP1 PET100 PKP4 PLAAT4 PLAU PLCB1 POU3F3 PPP1R1A PPP1R1B PROX1 PSAP PTH1R RASSF4 RBBP8 RPL3 RPL41 RPS4X S100A11 S100A4 SEC14L1 SERPINA5 SKIL SLC12A1 SLC5A3 SLC60A1 SLIRP SOCS3 SOD2 SOD3 SORL1 SOSTDC1 SOX4 SPP1 SUCNR1 SULT1A1 TACC1 TACSTD2 TAGLN2 TAOK1 TBC1D4 TCIM TMEM176A TMEM207 TMEM72 TNFSF10 TSPAN1 TXNIP UBC UPP1 VWA1 ZFTRAF1

Column: DataSheet_3.xls-PC-gene_id
Caption: of kidney cells from the glomerulus and tubules were provided in Datasets 1 and **2**  Click here for additional data file
Genes (434): ACAT1 ACAT2 ACSL3 ADAM10 ADAMTS1 ADGRF1 ADH1C ADI1 ADM AFAP1L2 AGR2 AGR3 AIF1L AKR1B1 ALAS1 ALDH6A1 APOE APPL1 AQP2 ARFGAP3 ARHGEF38 ARL4D ARL5B ARL6IP1 ARMCX3 ARPC1B ARPP19 ASAH1 ATF3 ATP13A3 ATP1A1 ATP1B3 ATP5F1E ATP5MC3 ATP5PD B4GALT1 BACE2 BAG3 BDKRB2 BHLHE40 BIRC3 BNIP3L BOD1 BOLA3 BRI3 BTG1 BTG2 BZW1 C5orf24 CA12 CACYBP CALB1 CALM2 CAT CCDC198 CCDC34 CCL2 CCN1 CCN2 CCNG2 CCNL1 CD24 CD74 CD82 CDC42BPB CDKN1A CDKN2AIP CDV3 CEBPD CHCHD10 CHGB CIB1 CIRBP CIRSR CITED2 CLDN4 CLDN8 CLSTN1 COBLL1 COL18A1 COMMD6 COX20 COX7B CPM CPVL CREBRF CREM CSGALNACT1 CSRNP1 CTSA CWC22 CXCL1 CXCL2 CXCL3 CXXC5 CYBA CYCS CYP51A1 DAB2 DBI DCPS DDIT3 DDIT4 DEFB1 DEPP1 DNAJA1 DNAJB1 DNAJB6 DOC2B DST DUSP1 EBAG9 EDN1 EGR1 EIF1 EIF5 ELF3 ELF5 EMD EMP2 EPS8L2 ERLN EYA4 F2RL1 FAM177A1 FAM241A FIS1 FNDC3A FOS FOSB FYB2 FZD4 GABARAPL1 GABRA2 GADD45A GADD45B GADD45G GALM GATM GDF15 GLIS3 GNAI1 GNG11 GOT1 GPR155 GPRC5A GPRIN3 GPX3 GRAMD2B H1-2 H1-4 H2AC8 H2AZ1 H2BC21 H3-3B H4C5 HACD1 HBEGF HERPUD1 HES1 HLA-B HLA-DRA HLA-DRB5 HMGCS1 HMGCS2 HNRNPA3 HNRNPF HOXB2 HOXD8 HS6ST1 HSP90AA1 HSP90AB1 HSP90B1 HSPA1A HSPA1B HSPA2 HSPA5 HSPA6 HSPA8 HSPB1 HSPD1 HSPE1 HSPH1 HTATSF1 ICAM1 ID1 ID2 ID3 IDI1 IER2 IER3 IFI27 IFI6 IFIT3 IGFBP5 ING1 INSIG1 IRF1 ITGA2 ITGB1 ITGB6 ITSN2 JMJD6 JUN JUNB KCNJ16 KCNQ1 KCTD12 KIAA0232 KIF5C KIZ KLF10 KLF5 KLF6 KLF9 KNG1 LAMB1 LGALS3 LIMA1 LMBRD1 LPIN2 LRRFIP1 MAFF MAL MAN1A2 MAP1LC3B MARCKS MAT2B MCFD2 METTL9 MGLL MGST1 MICOS10 MIF MITF MKNK2 MMP7 MOB1B MPHOSPH8 MRPS6 MRPS9 MT-ATP8 MT-ND4L MT-ND6 MT1E MT1F MT1G MT1H MT1X MT2A MYLIP MYO1B MYO5A N4BP2L2 NASP NAT8 NCOA7 NDUFA1 NDUFA10 NDUFB1 NDUFS8 NFIA NFKBIA NFKBIZ NICOL1 NIPAL1 NR2F2 NR4A1 NRIP1 NTN4 NTS NUPR1 OAF ORMDL2 PABPC1 PAF1 PAK2 PALLD PAPPA PAPSS1 PAX2 PAX8 PCGF5 PCMTD1 PDE10A PDE4D PDE9A PDIA3 PDK4 PDZK1IP1 PEBP1 PFKP PHF14 PHLDA2 PIEZO1 PIGQ PIGR PKIA PKM PLEKHA6 PLS3 PLSCR1 PMAIP1 PNP PNRC1 POR POU3F3 PPDPF PPIC PPM1G PPP1R14B PPP1R15A PRKAG2 PROM1 PRPF38B PRPS2 PSAP PTGER1 PTGER3 PTGS1 PTMA RAB29 RASL11A RASSF4 RBBP8 RBM17 RCAN1 REL RER1 RETREG1 RFC1 RGS16 RHBDD2 RNPC3 ROMO1 RPL27 RPL3 RPL38 RPL41 RPS26 RPS28 RRAD RSRP1 RUFY2 S100A1 S100A2 S100A4 SAMD11 SAT1 SBDS SELENOK SELENOP SELENOW SEPHS2 SERPINH1 SH2D4A SH3BP5 SKAP2 SKIC3 SLC11A2 SLC12A1 SLC25A25 SLC25A29 SLC44A1 SLC45A4 SLC5A3 SLC7A1 SLC7A8 SMARCA2 SMCO4 SMIM5 SOCS2 SOCS3 SOX4 SOX9 SPART SPP1 SPTBN2 SQLE SRSF5 SRSF7 ST3GAL4 ST6GAL1 STC1 STMN1 SWAP70 SYAP1 SYK TACC1 TACSTD2 TAGLN2 TAOK1 TBCA TBX3 TCEAL3 TIFA TIMM17A TIMP3 TM7SF3 TM9SF2 TMEM176A TMEM176B TMEM192 TMEM245 TMEM45B TMEM50B TMEM52B TNFRSF12A TOB2 TPM1 TRIM8 TSLIG3B TUBB4B TXNIP UACA UBB UBC UGT3A1 UMOD UQCC5 URI1 USP15 VEPH1 WBP11 WDR1 WFDC2 WNK1 WSB1 YWHAZ ZFAND6 ZFP36 ZFP36L1 ZNF331 ZNF593

Column: DataSheet_3.xls-IC-gene_id
Caption: of kidney cells from the glomerulus and tubules were provided in Datasets 1 and **2**  Click here for additional data file
Genes (288): ABCB1 ACAT1 ACTR3 ADAMTS1 ADGRF1 AIF1L AKR1C3 ALAS1 ALDH1A1 ALKBH7 ANGPT1 ANGPTL1 ANXA4 AQP2 AQP3 ARFGAP3 ARHGAP18 ATF3 ATP1A1 ATP5F1A ATP6V1F ATP6V1G3 AZGP1 B2M BACE2 BANF1 BBLN BTG2 C12orf75 C16orf89 CA12 CA2 CALB1 CALM1 CAPG CAPS CAT CCDC198 CCDC34 CD24 CD74 CD9 CDH6 CFTR CLCNKB CLDN8 CNN3 COMMD6 COPS9 CPVL CRYL1 CTSB CTSH CXCL2 CXCL3 CXXC5 CYB5A CYBA CYFIP2 CYSTM1 DAPL1 DBI DCXR DEPP1 DNAJB1 DUT DYNLL1 DYNLT3 EDF1 EFHD1 ELF3 EMX1 ERP27 ETS2 EZR FAM107B FAM13A FAM229A FAM24B FAM3B FBP1 FGB FGL2 FOLR1 FXYD4 FYB1 G0S2 GABARAPL1 GADD45B GATA3 GPX3 GSTM3 H1-0 H1-10 H1-4 HEPACAM2 HES1 HIF1A HIPK2 HLA-DRB5 HLA-F HMGCS2 HNRNPDL HP1BP3 HSD11B2 HSP90AA1 HSP90AB1 HSPA1A HSPA1B HSPA8 HSPB1 HSPE1 HSPH1 ID2 IER2 IFI6 IFITM2 IFITM3 IFNAR1 IGFBP5 IL32 INSIG1 IQGAP2 IRF1 ITM2C JUNB KCNJ1 KIT KLF10 KLK1 KNG1 KRT18 KRT7 KRT8 LDHA LDLR LGALS3 LIMA1 LIMS1 LITAF LMAN1 LRP10 LTF MAL MARCKSL1 MCCD1 MGP MINDY2 MMP7 MNS1 MPP7 MT-ATP8 MT-CYB MT-ND3 MT-ND4L MT1E MT1G MT1H MT1X MT2A MTURN MUC15 NAT8 NCOA7 NDRG1 NDUFB10 NDUFB11 NDUFB7 NELL1 NFKBIA NFKBIZ NNMT NUDT4 NUPR2 PABPC1 PCBD1 PCYOX1 PDK4 PDZK1IP1 PEBP1 PET100 PIM3 PLAAT4 PLEKHA1 PLEKHA4 PLLP PNKD PNP POU3F3 PPDPF PRDX6 PSAP PSCA PTGER3 PTGR1 PUM3 PVALB RACGAP1 RALBP1 RASD1 RASL11A RBBP8 RBM3 REG1A RHCG RNF213 RNPC3 RPL13 RPL18 RPL3 RPL30 RPL37 RPL41 RPL5 RPLP1 RPS15 RPS23 RPS26 RPS3 RPS3A RPS4X SCCPDH SCNN1G SCPEP1 SELENBP1 SELENOP SELENOW SERPINA1 SERPINA5 SERPINB1 SERPING1 SIVA1 SLC12A1 SLC12A3 SLC16A5 SLC26A4 SLC43A2 SLC4A1 SLC4A9 SMIM5 SNX10 SOCS3 SOD2 SORL1 SPARCL1 SPCS3 SPINK1 SPP1 SPTLC2 STARD7 STC1 STIM2 SYNE2 TAGLN2 TAOK1 TBC1D1 TCEA3 TCIM TIMP1 TM9SF2 TM9SF3 TMBIM4 TMEM101 TMEM230 TMEM52B TMEM72 TMOD3 TMSB4X TMT1A TNFRSF12A TNFSF10 TPM4 TRAM1 TRMT112 TSC22D1 TSPAN12 TUBA1A TYMP UAP1 UBC UGCG UMOD UQCRH VCAM1 WDR45B WFDC2 YWHAH ZFP36
